Source: Rummagene, which extracts columns of genes from supplementary tables. Genes are given as human symbols even where the study used another organism, and not in the table's order.

Genes (5): CACNA1A, CACNB4, PNKD, PRKD1, SLC1A3
Column: tacg-16-11.nxml--Associated_Phenotype

Paper: PMC9985884
